Gene lists read by software from the paper's tables and supplementary files (Rummagene). Names were converted to human gene symbols, whatever the organism studied; row order is not kept.

Genes (54): CCL2 HSPH1 CP MAP2K6 CXCL1 IL7 TNF HSPA5 CXCL8 CSF2 LCN2 COL1A1 KNG1 CLTC C2 SERPING1 F2 VEGFA C4B C5 TGFB1 B2M HLA-C C4A CCL5 HLA-G C1QA IL6 PROS1 C1QB HP CSF3 CXCL2 IL4 IFNG FN1 HNRNPA2B1 HBEGF GC HSPB1 HSP90AA1 WNT10A IL10 IL1B CCL4 C3 HLA-B APOE CFB OSM SERPINA1 SHMT1 GSTP1 APOC3
Column: Table2.XLSX-sheet_1-List_of_genes_in_CURDi
Caption: Click here for additional data file

Genes (141): GSTA1 CXCL2 ANXA1 HNRNPA2B1 CALR C4B S100A11 IGLL5 IL1B SNCA CCL5 ORM2 CLTC ARF1 EEF1D PFKP HUWE1 FGF7 GNAI2 NRCAM TNF DFFA SERPINC1 ANXA2 HMGB1 GPI NTF3 AHSG EZR IPO9 HLA-G TP53AIP1 CSF3 LCN2 TGFB1 VAT1 PDIA3 CDH1 CXCL8 VCL SAA4 THY1 HP C3 CAP1 FBLN1 OSM UGDH CXCL1 PDGFB CFB HSPA5 OVGP1 QDPR MMP7 MSLN SFRP4 HGF FGG COL1A2 NAXE HLA-C ACTR3 HSPH1 CCL3L3 WNT10A CP FGA HSP90B1 TSTD1 SDC1 B2M S100A9 TGM2 IL3 FN1 FGF18 GC COTL1 PAEP HSPB1 APOB DCN SHBG COL4A4 LTF CLEC3B COL18A1 C1QA APOC3 AZGP1 SERPINA1 ADM C5 F9 SERPING1 HLA-B C4A C4BPA MAPT HSP90AA1 IL10 CCT2 KNG1 RPL3 PTGR2 F2 EEF2 VTN PSAP MAP2K6 PROS1 VEGFA IL4 CCL2 PSMA7 COL1A1 A1BG HBEGF GSTP1 SHMT1 CCL4L2 LGALS3BP PLG CSF2 APOE IL7 IL6 AGL GNAS C1QB CCL4 A2M LTA FLNA DPYSL3 UBA3 MDK C2 RPS19 MRI1
Column: Table1.XLSX-sheet_1-Unnamed_2; Table1.XLSX-sheet_2-Unnamed_1
Caption: Click here for additional data file

Genes (32): CCL2 C5 C1QA PDIA3 C3 SERPINA1 PDGFB VEGFA IL6 FN1 IL1B TGFB1 PLG TNF A2M MMP7 IFNG FGA ANXA1 HP APOC3 IL10 HNRNPA2B1 APOE C4B MAPT CCL5 LTA C4A MDK DCN IL4
Column: Table3.XLSX-sheet_1-List_of_genes_in_AMDi
Caption: Click here for additional data file

Paper: PMC8829125
